Paper: PMC12613783
Gene lists read by software from the paper's tables and supplementary files (Rummagene). Names were converted to human gene symbols, whatever the organism studied; row order is not kept.

Column: 13000_2025_Article_1725.nxml-Table_5-Gene_mutations
Genes (13): ASXL1, CEBPA, DNMT3A, EZH2, IDH1, IDH2, KIT, NPM1, RUNX1, SRSF2, TET2, TP53, U2AF1
